Paper: PMC10923688
Gene lists read by software from the paper's tables and supplementary files (Rummagene). Names were converted to human gene symbols, whatever the organism studied; row order is not kept.

Column: main.nxml-Table_1-genes
Genes (5): ASCL2 COMP NOX1 PEG10 VPREB3

Column: mmc3.docx-0-Unnamed_0
Genes (15): ASCL2 BEX2 COMP CTF1 CYS1 GPA33 GPX3 LYNX1 MYB NOX1 PEG10 SGCE SNCG VPREB3 VSTM2L
